Paper: PMC11750701
Gene lists read by software from the paper's tables and supplementary files (Rummagene). Names were converted to human gene symbols, whatever the organism studied; row order is not kept.

Column: 41591_2024_3279_MOESM3_ESM.xlsx-S7-Protein_biomarkers
Genes (121): ACE2, ADA, ADAMTS13, ADM, AGRP, AMBP, ANGPT1, AXIN1, BMP6, BOC, CASP8, CCL11, CCL17, CCL19, CCL2, CCL20, CCL23, CCL25, CCL3, CCL4, CD244, CD274, CD4, CD40, CD40LG, CD5, CD6, CD84, CD8A, CDCP1, CEACAM8, CSF1, CST5, CTRC, CTSL, CX3CL1, CXCL1, CXCL10, CXCL11, CXCL5, CXCL6, CXCL8, CXCL9, DCN, DECR1, DNER, FABP2, FGF19, FGF21, GDF2, GLO1, HAO1, HAVCR1, HBEGF, HGF, IDUA, IKBKG, IL10, IL10RB, IL12B, IL15RA, IL16, IL17C, IL18, IL18R1, IL27, IL36R, IL7, ITGB1BP2, KITLG, LEP, LIFR, LPL, LTA, MARCO, MERTK, MMP1, MMP10, MMP12, MMP7, OLR1, OSM, PAPPA, PARP1, PDCD1LG2, PGF, PRSS27, PRSS8, PTX3, REN, S100A12, SELPLG, SERPINA12, SIRT2, SLAMF1, SOD2, SORT1, SPON2, SRC, STAMBP, STK4, SULT1A1, TEK, TF, TGM2, THPO, TNF, TNFRSF10A, TNFRSF10B, TNFRSF11A, TNFRSF11B, TNFRSF13B, TNFRSF9, TNFSF10, TNFSF11, TNFSF12, TNFSF14, VEGFA, VEGFD, VSIG2, XCL1
